Paper: PMC11742107
Gene lists read by software from the paper's tables and supplementary files (Rummagene). Names were converted to human gene symbols, whatever the organism studied; row order is not kept.

Column: mbc-36-ar6-s001.pdf-15-Unnamed_4
Genes (20): PARVA, ITGA11, ITGB1, THBS1, CDH13, CD44, AMIGO2, MFGE8, VCL, CD9, CDH11, COL16A1, CCN1, MXRA8, NID1, ITGA5, FBLN5, PLPP3, KLC1, CLSTN1

Column: mbc-36-ar6-s001.pdf-16-Unnamed_4
Genes (20): ADGRE5, LAMB2, NME2, FAT1, PCDH18, TGFBI, ITGB1BP1, RHOB, RHOA, PXDN, APP, EMILIN2, MYH9, CDH2, FN1, RND3, SPON2, COL8A1, EMILIN1, MFAP4

Column: mbc-36-ar6-s001.pdf-17-Unnamed_3
Genes (21): COL12A1, LAMB1, TRIP6, DHX9, TNC, CDK2, COL5A1, ENG, TENM2, CERCAM, CDK1, CCN2, THBS2, RRM1, LAMA4, LOXL2, B4GALT1, EDIL3, CD164, NASP, FEN1

Column: mbc-36-ar6-s001.pdf-18-Unnamed_3
Genes (21): RRM1, PTX3, SET, COL8A1, PXDN, COL16A1, MMP3, CCDC80, MCM7, NID1, ORC6, PCLAF, COL1A1, EMILIN1, PDGFRA, COL3A1, RRM2, PCNA, COL5A2, FBLN1, ABI3BP

Column: mbc-36-ar6-s001.pdf-19-Unnamed_4
Genes (15): B4GALT1, EIF4E, WNT5A, CCND1, CDK2, VEGFC, GSPT1, MATN2, TGFBI, RECK, KCNK2, NME1, CXCL12, COL1A2, COL5A1

Column: mbc-36-ar6-s001.pdf-20-Unnamed_2
Genes (13): CITED2, IFITM1, STAT1, MEIS2, HLA-B, LRP11, IFITM2, TUBA1A, IFITM3, MAP1B, TNC, COL1A1, B2M

Column: mbc-36-ar6-s001.pdf-23-Unnamed_4
Genes (19): CCN1, MFGE8, VCL, CDH11, CDH13, PARVA, ITGA5, FBLN5, NME2, ITGB1, AMIGO2, THBS1, CD44, ITGA11, MFAP4, CLSTN1, CD9, KLC1, EMILIN2

Column: mbc-36-ar6-s001.pdf-24-Unnamed_3
Genes (21): ITGB1BP1, SPON2, ADGRE5, PXDN, CD164, COL8A1, LAMA4, RHOA, PCDH18, LAMB2, FAT1, EDIL3, TENM2, CDH2, FN1, MYH9, RND3, APP, EMILIN1, TGFBI, RHOB

Column: mbc-36-ar6-s001.pdf-25-Unnamed_3
Genes (21): RRM1, TNC, CCN2, THBS2, DHX9, CDK2, CERCAM, FEN1, ORC6, PCNA, CDK1, ENG, LOXL2, NASP, TRIP6, COL12A1, COL5A1, PCLAF, RRM2, LAMB1, B4GALT1

Column: mbc-36-ar6-s001.pdf-26-Unnamed_4
Genes (20): PDGFRA, TGFBI, COL8A1, FBLN1, COL3A1, NID1, PTX3, COL5A2, MATN2, EMILIN1, COL1A2, MCM7, COL1A1, ABI3BP, RRM1, COL16A1, MMP3, PXDN, SET, CCDC80

Column: mbc-36-ar6-s001.pdf-27-Unnamed_4
Genes (15): GSPT1, CDK2, VEGFC, COL5A1, CXCL12, TUBA1A, CCND1, WNT5A, RECK, MEIS2, NME1, EIF4E, KCNK2, COL1A1, B4GALT1

Column: mbc-36-ar6-s001.pdf-28-Unnamed_2
Genes (10): CITED2, MAP1B, LRP11, STAT1, IFITM3, HLA-B, IFITM2, B2M, TNC, IFITM1

Column: mbc-36-ar6-s001.pdf-29-Gene_name
Genes (6): SFRP1, HSPA1L, SMURF1, WT1, HSPA1A, BMP6

Column: mbc-36-ar6-s001.pdf-30-GRIP2
Genes (15): SEMA6D, HSPA1A, SEMA3F, SH3RF2, HSPA1L, NEDD4L, AQP1, NTRK2, PLCE1, SMURF1, FLT1, ZNF423, LAMC2, SVIL, MYOCD

Column: mbc-36-ar6-s001.pdf-31-GATA3
Genes (9): ITGA7, FGF5, NOG, ATOH8, KISS1, ANK1, HEY1, HOXD3, ERBB3
